Gene lists read by software from the paper's tables and supplementary files (Rummagene). Names were converted to human gene symbols, whatever the organism studied; row order is not kept.

Genes (18): ABCA4, ALPK1, ARL6, BBS1, CLN3, COL18A1, CRB1, CYP4V2, KIAA0586, MYO7A, NDP, NPHP4, POC1B, PRPH2, RDH12, RP1, RPGRIP1, TULP1
Column: CGE-108-14.nxml-TABLE_1-Gene; CGE-108-14.nxml-TABLE_2-Gene

Paper: PMC12136866
